Paper: PMC5929452
Gene lists read by software from the paper's tables and supplementary files (Rummagene). Names were converted to human gene symbols, whatever the organism studied; row order is not kept.

Column: oncotarget-09-20134-s003.xlsx-S2_Radiogenomics_lookup-Unnamed_1
Caption: which provides an easy graphical interface to perform data queries using Microsoft Excel (2010/2013) (**Supplementary Table 2**)
Genes (182): ABRACL, ACSS2, ADM, ANAPC11, ANXA11, AQP4, ASCL1, ATF2, ATF4, ATP23, ATP6AP1, BCL7C, BIRC5, C10orf90, C19orf25, C3, CBFB, CDKN2A, CENPM, CHCHD2, CHLSN, CHP1, CIAO2A, CNPY3, COL1A1, COL28A1, COL6A3, COX6A1, CRISPLD1, CTNNA2, CTNNB1, CX3CR1, CXCL12, DOCK1, DYNLT2B, E2F1, E2F2, E2F3, E2F5, ECI1, ECM1, EFNA5, EGR1, EHD2, ELOB, EP300, ERG, ESCO2, ESR1, ESRRA, ETS1, ETS2, EXOSC5, FGF2, FLNB, FOXM1, FOXO1, FOXO3, GADD45G, GADD45GIP1, GDPD5, GGH, GINS2, GLI1, GM2A, GOLT1A, GON7, GRB10, GTPBP2, GUK1, GYS1, HES4, HIF1A, HIF1AN, HLA-G, HSF2, ILRUN, IQSEC1, KCNK3, KDF1, KDM5B, KDR, KIF1A, KIF3C, KIF5C, KLF2, LARP1, LSM7, LYPLA1, MCRIP1, MCRIP2, MGP, MMP7, MMP9, MPPED2, MPST, MRPL36, MRPL55, MRPS12, MYBL2, MYC, MYCN, NAA38, NDUFA11, NDUFA6, NDUFB6, NDUFB7, NEDD4L, NFATC2, NFE2, NFYA, NHP2, NIPSNAP2, NME2, NPTX2, NPTXR, NRF1, NRN1, NUBP2, ORC6, OXLD1, PAM16, PBK, PGR, PKP4, PLAG1, POLR2F, POSTN, PPARA, PPARGC1A, PRDX4, PSEN2, PSMA7, PSPH, PXMP2, RARA, RB1, RBM3, RCN2, RING1, ROMO1, RPL35, RPL39L, SCAND1, SIVA1, SLC29A3, SLC2A3, SLC36A1, SLC61A1, SLC6A6, SLC7A11, SLIT3, SMAD7, SNAI1, SP1, SPOCK1, SRP9, SRPX2, STAT3, STAT6, STK10, SUPT5H, TAGLN, TBX2, TCF3, TIE1, TJP2, TM9SF4, TMEM100, TNFRSF1A, TNIP1, TP53, TRMU, TWF1, UBE2T, UQCR11, VASH2, VEGFA, VPS18, WDR37, WNT5A, ZNFX1

Column: oncotarget-09-20134-s003.xlsx-S2_Pivot_database-hgncGeneSymbol
Caption: which provides an easy graphical interface to perform data queries using Microsoft Excel (2010/2013) (**Supplementary Table 2**)
Genes (356): ABRACL, ACSS2, ADM, ADORA3, AK2, AK3, AKT2, ALDOA, ALK, ALOX5AP, ANAPC11, ANGPT2, ANXA11, APBA1, APC, APOB, AQP4, ASCL1, ATF2, ATF4, ATP23, ATP6AP1, B3GNT4, BAP1, BCL2L2, BCL7C, BFSP1, BIRC2, BIRC5, BRAF, BRCA1, C10orf90, C19orf25, C3, CA9, CAMSAP2, CASP7, CBFB, CCDC80, CCND2, CCNE1, CD40, CD52, CDKN2A, CENPM, CHCHD2, CHI3L1, CHLSN, CHP1, CIAO2A, CLDN10, CLK3, CNPY3, COL1A1, COL28A1, COL6A3, COX6A1, CRISPLD1, CSF1R, CTNNA2, CTNNB1, CX3CR1, CXCL12, CXCR4, DDC, DDIT3, DNASE1L1, DOCK1, DYNLT2B, E2F1, E2F2, E2F3, E2F5, ECE2, ECI1, ECM1, ECM2, EDNRB, EFNA5, EGFR, EGR1, EHD2, ELOB, ENG, EP300, EPHA1, ERBB2, ERG, ERO1A, ESCO2, ESR1, ETS1, ETS2, EXOSC5, FAP, FAS, FASN, FGF10, FGF11, FGF12, FGF13, FGF14, FGF16, FGF17, FGF18, FGF19, FGF2, FGF20, FGF21, FGF22, FGF23, FGF3, FGF4, FGF5, FGF6, FGF7, FGF8, FGF9, FLCN, FLNB, FOXM1, FOXO1, FOXO3, FOXP1, FURIN, GABPA, GADD45G, GADD45GIP1, GAPDH, GDPD5, GGH, GINS2, GLI1, GM2A, GOLT1A, GON7, GRB10, GTPBP2, GUK1, GYS1, HES4, HEYL, HGF, HIF1A, HIF1AN, HJURP, HK2, HLA-G, HMOX1, HSF2, IDH1, IDH2, IGF1, IGFBP2, IGFBP7, IL12RB1, IL7R, ILRUN, IQSEC1, ISG15, ITGA5, ITGB2, ITIH2, KCNK3, KCTD11, KDF1, KDM5B, KDM5C, KDR, KIF1A, KIF3C, KIF5C, KLF2, KLK3, KRAS, LARP1, LIG4, LMO3, LSM7, LTBP1, LY6E, LYPLA1, MAEL, MCRIP1, MCRIP2, MGMT, MGP, MIB1, MMP7, MMP9, MPPED2, MPST, MRGBP, MRPL36, MRPL55, MRPS12, MS4A1, MTMR11, MUC4, MXD4, MXRA5, MYBL2, MYC, MYCN, NAA38, NDUFA11, NDUFA6, NDUFB6, NDUFB7, NEDD4L, NEXN, NF1, NFATC1, NFATC2, NFE2, NFIX, NFYA, NHP2, NIPSNAP2, NME2, NRF1, NUBP2, ORC6, OTUD7B, OXLD1, P4HA2, PAM16, PARP6, PBK, PBRM1, PDGFA, PDGFB, PDGFC, PDGFD, PDGFRA, PECAM1, PFKFB4, PGC, PGF, PGR, PI4KA, PIK3C2B, PIK3CA, PIK3IP1, PIK3R1, PIK3R2, PKP4, PLAG1, PLAU, POC5, PODXL2, POLR2F, POSTN, PPARA, PPARGC1A, PRDX4, PRKCB, PSEN2, PSMA7, PSPH, PTEN, PTGER4, PVR, PXMP2, PYGL, RAB3A, RAP2A, RARA, RASSF2, RB1, RBM3, RBP4, RCN2, RGS1, RHOC, RING1, RNF149, ROMO1, RPL35, RPL36AL, RPL39L, RUNX3, S100A2, S1PR1, SACK1D, SCAND1, SCARB1, SDHB, SERPINE1, SETD2, SH3GL3, SHC2, SIVA1, SKIL, SLC29A3, SLC2A3, SLC36A1, SLC61A1, SLC6A2, SLC6A6, SLC7A11, SLIT3, SMAD7, SNAI1, SNTA1, SP1, SPAG5, SPAG7, SPOCK1, SPP1, SRP9, SRPX2, STAT3, STAT6, STC2, STK10, STN1, SULT1A1, SULT1E1, SUPT5H, TBX2, TCF3, TEK, TGFA, TGFB1I1, TGFBI, TH, THBD, TIE1, TJP2, TK1, TM9SF4, TMEM100, TMEM158, TNFRSF1A, TNIP1, TP53, TRAPPC1, TRMU, TWF1, TYMS, UBE2T, UBQLN1, UPK1A, UQCR11, VASH2, VCAN, VEGFA, VEGFB, VEGFC, VHL, VPS18, WDR37, WNT5A, YWHAE, ZNFX1
